Paper: PMC4192091
Source: Rummagene, which extracts columns of genes from supplementary tables. Genes are given as human symbols even where the study used another organism, and not in the table's order.

Column: v1.xml-Table_3-Gene
Genes (5): RBFOX3, KCNB1, MLST8, NLRP1, BAHCC1
